Source: Rummagene, which extracts columns of genes from supplementary tables. Genes are given as human symbols even where the study used another organism, and not in the table's order.

Genes (44): CLDN3, MMP9, SNAI2, LDHB, CDH1, MRC1, FOXA1, PDLIM2, SLC7A11, SLC40A1, MGMT, FHL1, HK2, FTL, HIF1A, CEMIP, RETNLB, CXCR4, NANOG, IGF1R, GAPDH, SOX2, VEGFC, PTGS2, ITPR2, TGFBR2, CALM1, CDH2, POU5F1, GCLM, HMOX1, CLDN4, MMP1, PTEN, GCLC, EWSR1, YAP1, SPP1, PTK2, COL1A1, VEGFA, FGF2, VIM, FTH1
Column: 40364_2024_Article_570.nxml-Table_2-Target_gene

Paper: PMC10848553
